Paper: PMC11216513
Source: Rummagene, which extracts columns of genes from supplementary tables. Genes are given as human symbols even where the study used another organism, and not in the table's order.

Column: EJHF-26-46-s001.docx-1-Supplementary_Table_2_Genes_assessed_in_the_London_Cohort
Genes (11): MYH7, RBM20, TTN, LMNA, SCN5A, TNNT2, PLN, DES, TNNC1, BAG3, DSP

Column: EJHF-26-46-s001.docx-4-Supplementary_Table_5_All_rare_variants_and_protein_consequences_identified_in_the_London_cohort_1
Genes (5): DES, TTN, DSP, SCN5A, MYH7
